Paper: PMC3223691
Source: Rummagene, which extracts columns of genes from supplementary tables. Genes are given as human symbols even where the study used another organism, and not in the table's order.

Column: cddis2011105a.nxml--Downregulated_genes_in_WT
Caption: antigen retrieval. The antigen retrieval method details and primary antibody clones are described in **Table 5**  Antibodies, retrieval characteristics and evaluated localization of each protein with the correspondent limit intensity used for defining positive and negative samplesCRABP2FZD2HDGFGRK7TIMP3WNT5BTESK1IGF2
Genes (8): FN3K, CDC7, FRAT2, CDH6, HIPK1, DVL2, EYA4, CDS1

Column: cddis2011105a.nxml--Upregulated_genes_in_WT
Genes (8): OCRL, PIK3CD, PIP4K2C, MAPK9, TIMP3, PIK3CA, ITPR3, TBL1XR1

Column: cddis2011105a.nxml--Unnamed_3
Genes (8): LRP6, PAX2, CDK17, INPP5B, PIP4K2B, FZD10, COL5A1, EYA3

Column: cddis2011105a.nxml--Unnamed_4
Genes (8): IGF1R, SFRP2, FZD2, CSNK2A1, WNT5B, SHPK, LRP1, FZD4

Column: cddis2011105a.nxml--Unnamed_5
Genes (8): CRABP2, TCF7L2, GRK7, DMPK, OFD1, FRZB, RGS4, TESK1

Column: cddis2011105a.nxml--Unnamed_6
Genes (5): PPP2R1A, IGF2, PIK3C3, JUN, HDGF

Column: cddis2011105a.nxml--Unnamed_0; cddis2011105a.nxml--Protein
Genes (8): HDGF, WNT5B, CRABP2, FZD2, GRK7, TESK1, TIMP3, IGF2

Column: cddis2011105a.nxml--Genes
Genes (14): PIK3CA, SHPK, HDGF, WNT5B, TESK1, IGF2, HIPK1, TIMP3, CRABP2, ITPR3, PAX2, FRZB, ACTB, GAPDH
